Paper: PMC5517520 (part 45 of 64)
Source: Rummagene, which extracts columns of genes from supplementary tables. Genes are given as human symbols even where the study used another organism, and not in the table's order.

Column: 41598_2017_5960_MOESM3_ESM.xlsx-Supplementary_Table_3-Unnamed_5
Caption: kinase substrates from PhosphoSitePlus6, we generated high, medium and low stringency consensus motifs for **3**  Supplementary Table 3
Genes (18): GJA1, BRAF, PTGER1, AGO2, TBX3, PNISR, FARP1, IFI16, ARHGAP33, ARHGAP42, GSK3B, CACNG3, OSBPL6, CACNG8, KLF4, RSRC1, FAM222A, CACNG2

Column: 41598_2017_5960_MOESM3_ESM.xlsx-Supplementary_Table_3-Unnamed_6
Caption: kinase substrates from PhosphoSitePlus6, we generated high, medium and low stringency consensus motifs for **3**  Supplementary Table 3
Genes (27): COX7A2L, SYTL3, STAT3, LTK, GALNT2, VASP, FNDC1, SPSB2, OBSCN, PTPN11, PSPC1, MTMR3, SRCIN1, ALK, SFPQ, DDX31, WDR54, ATIC, SAMD9, GRB2, SH2D7, MAOA, CLPX, TJP2, ERGIC1, KLHDC8A, CHIT1

Column: 41598_2017_5960_MOESM3_ESM.xlsx-Supplementary_Table_3-Unnamed_9
Caption: kinase substrates from PhosphoSitePlus6, we generated high, medium and low stringency consensus motifs for **3**  Supplementary Table 3
Genes (58): CARMIL3, RASIP1, ECT2, DGKK, WAC, CDC25B, CHERP, NSD2, ARL6IP4, ZNF280D, MTUS1, FCHO1, RALGAPA2, ESYT2, RIMS3, DLGAP3, SETD2, TIPARP, POLQ, SPECC1, SMG5, NKAPL, RAP1GAP2, FAM161B, KLC3, RNF223, STOML2, SYCP2, ANK1, RIMS2, ENTHD1, MCC, RIMS4, MINDY1, ZC3H18, SLC36A1, SLC36A3, PNN, PNPLA2, SRRM1, SCNN1D, SRRM4, S1PR3, SPECC1L, CDCA7, APC2, REEP1, SRRM2, PANK2, CLASRP, RFX8, DAPK1, CYS1, PRR32, MEIOC, ITPKB, LRP2, CAMSAP1

Column: 41598_2017_5960_MOESM3_ESM.xlsx-Supplementary_Table_3-Unnamed_10
Caption: kinase substrates from PhosphoSitePlus6, we generated high, medium and low stringency consensus motifs for **3**  Supplementary Table 3
Genes (373): RNF157, RSPH4A, MEX3B, EPHB6, PRG4, WNT11, BRWD3, ARID4B, GPC2, APP, NFE2L1, TBC1D8, DIDO1, DOP1A, TIAM1, NDST4, EZHIP, TTC12, RTN2, SCRIB, DDIT4, FBN3, VPS35L, IMPDH2, SHANK1, BLZF1, C22orf15, UBQLN3, NFIA, SATB2, CCDC9B, CD74, UBQLN4, CILK1, ZFHX4, PLEKHG5, TGS1, VPREB3, DEAF1, MACF1, AKIP1, CTTNBP2NL, NHSL1, UBAP2, ADGRG4, SCN7A, ICE1, IL9R, PTPRZ1, CHD9, MAP3K1, TENT4A, FRYL, SPRED3, TJP3, OTOF, CEP170, HSPA6, UBL7, CXCR3, CELSR3, VCF1, PPARA, FAM90A26, IL6, WAC, FRY, ZDHHC22, GPC6, PLEKHH1, ESAM, SETD1A, RAP1GAP, PRF1, CARHSP1, QSER1, BRWD1, TAS2R16, MAGEA10, FRMPD3, TRPC1, STXBP5L, PLA2G4D, THPO, KSR1, PDLIM3, CASS4, ATXN7L1, RBM15, NKTR, SBF1, KDM2B, HELZ, HSPA1A, DND1, UBR5, ICA1L, DENND4C, RAPGEF2, TRPC6, PHLPP2, TRPM7, HSPA2, SORBS1, HSPA8, HECTD4, NUP153, SPIRE1, HAUS8, BRINP3, NBEA, DYRK1A, ZMYND8, CNNM3, KNL1, DACH1, ZNF507, MUC17, RNPS1, CRTC2, EXD3, CFAP54, KLC2, FOXG1, WWC2, CEP68, ARL6IP4, TRIM24, PLIN3, NFE2L2, KCNT1, ZDHHC23, PCNP, SNAPC4, MUC12, CHMP1A, MUC21, KLHL40, SLC25A3, CEP295, JMY, MICAL2, BRD9, CABIN1, CUL4B, LMTK1, PRDM2, ANKHD1-EIF4EBP3, MAPKBP1, OSBPL6, GIPR, MEGF9, SLC35H1, KANK2, MUC3A, EDC4, IGFBP7, RACGAP1, ROBO1, TSHZ3, SRRM2, ALDH18A1, SMG1, ITPR2, TLE2, PCDH11Y, CRIP2, IRF2BPL, PLEC, HOXD4, IFNAR2, YAE1, ZNF407, SPECC1L, NLRP7, MLH1, SPN, ATG16L1, C6orf132, TBC1D12, MICALL2, KIF3B, MAGEB4, MAGEB2, ASAP3, ARRDC1, SRCAP, ADGRV1, GPC4, SETDB1, TNRC18, CFAP298, TMEM116, PIAS1, NLRP2, FERMT3, TOR4A, GAL3ST4, ATXN7, FERMT1, ALDH1A3, JCAD, POU2F1, BDP1, DVL2, CAPNS1, TIGD1, LGR5, MFSD2A, NPAP1, MLLT3, VILL, NRROS, KIAA0232, FAM8A1, TNFAIP1, ZFYVE26, WWC1, MUC16, TECPR2, RIMS1, SLCO4A1, MYO18A, VAX2, MAGEC1, E2F4, ITGB4, CENPV, PPFIA4, PRSS56, OR51F2, SNX30, ARHGAP33, MS4A1, GOLGA8S, PAX8, FOXO1, BEST4, BRD3, MUC19, SPEN, NAV3, PCDH11X, USF3, BAHCC1, PODXL, USP24, BLTP1, CDKN1A, TMEM94, METTL18, DRGX, KIAA1549, ACY3, CRBN, SYTL1, HSPG2, LAMA4, FLT1, GLI1, RYBP, MAP4K2, KMT2C, SH2B1, CCNT2, ZFHX3, NCOA3, TBX18, ANKHD1, CLN3, SPATC1, TMEM132E, DCHS1, SREBF1, ARHGAP21, BMF, NRG2, ALAS2, PCBP2, NEK10, DLX4, PLXDC1, CD109, GORASP1, METTL27, UGT2B15, PHF11, HR, NUP214, PRRC1, AFF3, MYO9B, MUC6, BAZ1A, N4BP3, PNN, ZC3H14, DIP2B, BIRC6, DCAF5, SACK1C, TASOR2, GSG1, SCN5A, USH2A, CYP7A1, CCDC88C, C16orf96, ZNF704, ZNF839, BRAT1, TANC1, RBPJL, HCN1, HRH4, SMC4, DIPK2B, BRDT, HOXD9, B3GALT4, ASXL1, PTGER1, PCOLCE, AKAP9, NAP1L3, STIL, CEP350, C17orf67, RLIM, BRCA2, NSD1, RIPOR1, MPRIP, TSHR, RSBN1, CPAP, BHLHE22, HSPA1B, EIF4ENIF1, ALS2, C1orf56, TP63, WWC3, ADGRA3, HSPB7, GYS1, CREBRF, MON2, MAP3K2, KIDINS220, BRAF, CDC42BPG, ACSL5, GZF1, DIP2A, MTMR1, BAZ2B, CES5A, MUC5AC, BOD1L1, PKD1, LRP1B, SLC22A14, VSIG2, VEZF1, PIK3R1, EVPL, CD81, RNF126, WIZ, FAM199X, MUC3B, TMEM129

Column: 41598_2017_5960_MOESM3_ESM.xlsx-Supplementary_Table_3-Unnamed_11
Caption: kinase substrates from PhosphoSitePlus6, we generated high, medium and low stringency consensus motifs for **3**  Supplementary Table 3
Genes (15): BAD, TBC1D1, MAP2K1, OR4A15, GASK1B, NHERF2, CLASRP, ZBTB46, KNDC1, NDUFS8, POLE, MAP2K2, INO80D, SORCS1, OR5H14

Column: 41598_2017_5960_MOESM3_ESM.xlsx-Supplementary_Table_3-Unnamed_12
Caption: kinase substrates from PhosphoSitePlus6, we generated high, medium and low stringency consensus motifs for **3**  Supplementary Table 3
Genes (276): SLC15A3, SLC67A1, ABLIM1, FAM131C, SLC25A42, OR7G3, RESF1, ACVR2B, ANKLE2, ARK2N, SLCO4A1, BPI, TCF4, ENPP2, ARID1A, OR2B6, ANKRD11, MYO5A, CYB5R2, CRK, SYT8, PPM1F, ANTXR1, GPATCH1, TPD52L3, PCDH15, IARS1, PCMT1, ABL1, ABCC8, HIVEP1, AHCYL1, PEF1, PITPNM3, EXOSC1, PCDH19, TMEM209, CEP192, GRIN1, ATP8B1, ERVV-2, NAPRT, EML5, POLR1A, MYO7A, MAPK8IP3, COL27A1, THSD7A, UBXN10, RC3H2, MYOF, AR, CSPG4, TPST1, DAG1, LGALS14, FYCO1, PIK3C2A, MYO16, SMARCA4, ABL2, CAT, C2CD3, ZNF618, MAPT, FRMD8, TRIOBP, ECM1, LY75, SNX18, ATP7B, HRNR, PARP15, C16orf89, MAP3K10, FERRY3, FGF23, OR6A2, ANK3, WBP2NL, RBM4B, BRIP1, ZMIZ1, BKGD, MCM4, PPM1E, MYLK, KNTC1, DCLRE1A, GPR179, MAPK8IP2, STAT6, LRRC23, TPST2, DACH1, DDIAS, HSPA12B, MAMDC4, FMO2, PSMB7, KIF14, ABCF2, PKN2, NUP153, TPRN, ZP3, ABCF1, RNF128, EZR, AHCYL2, LGALS13, TCF3, HSD17B12, RABEP2, PYGL, IDUA, ENAM, KCNQ4, TTN, PHOSPHO1, FAM90A26, KNL1, TMEM230, FOXG1, MINDY3, IGFN1, PCLO, DOK5, MUS81, HELZ, PES1, THSD4, PTPN11, NUP210L, FERMT2, NADSYN1, RNF180, CASP6, DYNC2H1, ZNF728, LRP5, SLC24A3, SIX1, ACCSL, IRAK2, COL18A1, HEMGN, SSR2, RUSC1, OR7D4, EEIG1, DCHS1, LIPA, PPP1R3A, LIME1, MMP15, SLC14A2, ZFHX3, ROBO3, DNAH14, ZFHX2, PTPN7, OR8K1, ZFHX4, BLK, NDUFA9, PLEKHG1, IRX1, ENTREP1, KCNC3, SRD5A2, DDR2, OGFOD3, POSTN, ABCC2, PIP5KL1, PRRC2B, APOOL, LCN1, THSD1, OR5B17, DOHH, CLDN1, WASHC2C, PRRX2, RASAL1, AHCTF1, R3HDM1, ABTB2, FOXI2, FOXN1, ZNF219, SLC26A5, TMPRSS11F, TMEM131, FLT4, B3GAT2, WHRN, ALDH16A1, MRO, ZNF512, DNAH17, GCK, SAV1, FGFRL1, DNAH12, MCU, CANX, LATS1, KPNA2, HCN4, PRSS33, UGGT2, CPNE2, NDFIP1, NOTCH2, SYNM, POU2AF1, FAM222B, FAT3, SLC47A2, PRSS41, RIF1, NCOR2, MPPED2, ZDHHC8, TRAPPC4, NOA1, TP63, DOCK3, OR10K1, SHANK1, ELOVL3, TCF12, XG, ZSWIM6, ZNFX1, LAPTM5, FIGNL2, ITPR3, SLC36A4, COG1, MAPK1IP1L, GMCL1, CSMD2, RPRD1A, ZNF865, ERVV-1, PIEZO1, TASOR2, SLC5A7, NUSAP1, LGR5, HOXA5, STARD13, OR10A7, VWF, PKN1, SLC19A1, ACOX3, PANX1, SLC6A16, ZNF674, METTL13, MSLN, USP32, GAB4, WDR17, IPO5, RNF213, KLF2, GPKOW, ZNF469, SHANK2, VWA8, NFIA

Column: 41598_2017_5960_MOESM3_ESM.xlsx-Supplementary_Table_3-Unnamed_13
Caption: kinase substrates from PhosphoSitePlus6, we generated high, medium and low stringency consensus motifs for **3**  Supplementary Table 3
Genes (14): MAP3K5, PCNA, ZBTB18, ZNF189, PCDHA2, ZNF805, ZNF543, MAP2K3, ARMCX4, ANKRD17, LCMT2, MAP3K6, PRKAA2, MAP3K15

Column: 41598_2017_5960_MOESM3_ESM.xlsx-Supplementary_Table_3-Unnamed_14
Caption: kinase substrates from PhosphoSitePlus6, we generated high, medium and low stringency consensus motifs for **3**  Supplementary Table 3
Genes (131): KLRG1, C16orf86, MUC17, GPR157, UBR4, KLF17, PRAMEF18, PRAMEF22, EMSY, UBR5, PIKFYVE, C1orf56, SERGEF, DNAH1, SUCO, PRDM10, EDRF1, NLRP2, SUGP2, TRIOBP, PLEKHG3, DNHD1, ATAD2B, PLEC, HUWE1, PRG3, SLX4, VCX, HMCN2, ZFC3H1, HIVEP3, SEL1L, ATAD2, UNC13A, FRMD4A, HOMER2, CLEC19A, VCX3B, GPATCH1, NEURL1B, KMT2A, LMTK3, MTFR1, KLF15, CGNL1, NUFIP1, CACNA1G, RP1, ACACB, TOPAZ1, TENT4B, LYPLA1, IFRD1, POU2F2, PTGER4, LONRF2, RNF10, CEP170, NUDT22, BRD8, NOPCHAP1, CHD1, CHD2, DTX3L, RASSF1, SLC4A1AP, CPEB4, WDR87, VCX3A, BAZ1A, P3H3, LMOD2, DPEP2, SLC16A2, TNIK, PYDC2, TASOR2, VSIG1, COL5A3, ARHGAP9, CEP250, GRM6, NOM1, ZYX, PLAG1, RNF13, SMC3, ATF1, SLC22A12, HERC1, ATRIP, SPATA31H1, PBXIP1, CEP164, UNKL, DFFA, ZBTB40, KIF18B, DHPS, MINDY4, S1PR2, BAZ2B, RIC1, LGALS8, MXRA5, PAG1, KNG1, STAG3, PPM1G, SP2, TAP2, SLC2A8, SPATA31D1, IGFBPL1, MASTL, OCEL1, IRF3, PPIG, MAGEA9, RPAP1, BCOR, RRBP1, GOLGA4, WDR81, PKN1, CDC42EP3, HCFC1, MYO9A, NXF2, MCM4, MAB21L4

Column: 41598_2017_5960_MOESM3_ESM.xlsx-Supplementary_Table_3-Unnamed_15
Caption: kinase substrates from PhosphoSitePlus6, we generated high, medium and low stringency consensus motifs for **3**  Supplementary Table 3
Genes (108): CHD1, PHRF1, BSN, PRSS36, PARD3B, NRG1, LGALS8, TTBK2, CAMTA1, SPEN, DBN1, CYP2U1, AMER3, TET3, GLE1, NR1H2, PRUNE2, ARID3C, ASPG, COL3A1, SCAF1, GAK, ANKZF1, CDKN2AIP, STRIP2, CHAF1A, NUP210, EPS8L3, RPRD2, TRIO, TP53I3, SUGP2, SLC5A2, KIF18B, C5orf15, PARM1, STAG3, YJU2B, BNIPL, AMHR2, HGS, TMEM145, ZNF865, DMRTC1, INO80, NR2F2, ZNF701, SAP25, RFX1, PHC1, TNS4, WDR44, C1orf56, PLEKHA7, ZNF195, INO80B, HOXA3, TCOF1, PMS2, ZNF217, RAB36, TOR1AIP2, ENGASE, CREBBP, GCN1, ZNF469, ATXN7L1, RNF10, TCN1, TBX15, NR4A3, SNAPC3, ARHGAP44, TUT1, ARHGAP11A, USP43, RCOR2, VCP, ST6GALNAC5, EGR1, VTA1, GRB10, DDX60L, RBM10, POLN, ORAI3, TRIM25, COL1A1, HIVEP3, WT1, COL5A2, NKTR, SP3, PIP5K1C, BRPF1, SRCAP, PRR36, WASF2, EP300, EML3, TSEN34, MYO15B, LPIN2, CCAR2, DUX4, CARMIL3, ATG2A, KCNF1

Column: 41598_2017_5960_MOESM3_ESM.xlsx-Supplementary_Table_3-Unnamed_16
Caption: kinase substrates from PhosphoSitePlus6, we generated high, medium and low stringency consensus motifs for **3**  Supplementary Table 3
Genes (36): USP31, NSMF, PCDHA1, PHIP, PCLO, CARMIL1, FBXO11, THSD7A, INPP5J, TJP3, C6orf132, MORC3, CHD7, CFAP54, BOD1L1, PCDHA7, EPB41L3, FANCB, ZNF395, LCA5, NHSL3, SRRM2, COL18A1, SETD2, BIN2, FRY, KDF1, ASTN1, PRB2, NHLRC3, SH3RF3, NLRP11, GTF2IRD1, PCDHA6, PCDHA10, ROBO1

Column: 41598_2017_5960_MOESM3_ESM.xlsx-Supplementary_Table_3-Unnamed_17
Caption: kinase substrates from PhosphoSitePlus6, we generated high, medium and low stringency consensus motifs for **3**  Supplementary Table 3
Genes (242): SOWAHB, GDF1, KCNJ16, KLHL13, ZRANB2, SRRM4, AUTS2, CLIP3, ACIN1, AFF4, UBTFL1, MAGI3, TCP11L2, CEP170B, ABLIM1, ATRX, ALS2, ANO8, RNPS1, PAX1, CHPF, TICRR, SRRM5, U2SURP, FRY, APBA3, CACNA1H, TSPYL2, SRSF8, PPP1R15A, EPB41L4B, SRRM2, RNF6, PRTG, PDE4D, ALDH16A1, CHSY3, ZNF212, ARID1A, SHROOM2, NFRKB, MYPOP, POLR3B, PODNL1, KRT24, FANCB, KIF4A, TMPRSS13, THSD7A, CCDC18, SH3BP1, SRRM3, HSPA1B, TAF1C, FAM53B, CAD, SPDYE1, MLLT3, YJU2B, RECQL5, AXIN2, BRD10, EMC7, INO80, NCBP3, NOL6, RBM12, HSPA1L, ADGRG7, PHKA2, PDE4B, POLK, LUC7L, H1-4, ERMP1, ARHGAP44, SRSF2, HMGXB4, ZC3H11A, EXOC3L4, KIF23, CCNT2, SUCO, CADPS, H1-6, KLF6, ADM, WDHD1, RPRD1A, PARP2, GRK7, ZNF395, S100A5, DACT1, NSUN7, CUEDC1, SRSF11, CDK12, NEXMIF, PDE4C, MTX1, CACNB2, LMTK3, HOXA2, POLQ, KMT2D, SPDYE5, NRCAM, MX2, NPAS3, ARID1B, MUC16, HHIPL2, PRKAG2, MTDH, IQSEC1, AKAP6, C1orf174, PFDN2, ZC3H3, PCBP4, LRIF1, PPP1R16B, MTCL1, EIF4ENIF1, ZMYND11, RTCA, PITPNM1, EXPH5, KCNB2, HSPA2, H3-5, ARHGEF7, TCOF1, GUCY2D, SP6, PTH2R, PLA2G6, ENTPD2, AGAP2, IL9R, TMEM132E, BCAR1, SRRM1, SQSTM1, SETD2, PRAG1, PLEKHH2, TMEM132B, MAP3K7, LCT, HJURP, TMEM132D, DAPK3, SPDYE3, GLI3, GMEB2, PCLO, MACF1, SPDYE16, XDH, SAP130, ECT2, H3C1, ATP10A, CDSN, H3C15, FGFR4, POLR3D, PLEKHF1, MTF2, ZNF318, KANK1, R3HCC1, SVIL, H3-3A, SYCP3, MAML3, FOXR1, ACOT11, MYLK, CHD8, H3-4, CCPG1, MX1, CBX2, RPS6KA2, SNX11, SH2D6, FAM47A, CENPV, ELL2, PNN, LCA5, TXNRD3, HSPA6, BTD, PHRF1, H3-7, CLASRP, ARHGEF2, DMXL1, HSPA1A, PEG10, ZFP91, DCUN1D5, PAWR, DNM1L, NKAPL, CGNL1, ARID4A, CLASP2, SPDYE6, MRGPRD, THRAP3, SPDYE2B, TENM2, DGAT1, SOX15, CCSER1, CHADL, KIF3B, RBM15B, GAS2L1, PRP4K, CPS1, PDE3A, CCDC88C, ZSCAN29, CNTNAP5, RPS6, ZC3H18, SPDYE2, HSPA8, CDC42EP4, ELK1, PDE4A, MARK3, GJC3, EMD, PPARGC1B, TTC14

Column: 41598_2017_5960_MOESM3_ESM.xlsx-Supplementary_Table_3-Unnamed_21
Caption: kinase substrates from PhosphoSitePlus6, we generated high, medium and low stringency consensus motifs for **3**  Supplementary Table 3
Genes (120): RAD51, YLPM1, GTPBP2, EML6, SYNE1, MSH3, DOK2, BIRC3, ADO, GPR173, BRD1, SHANK3, DMC1, EPHA7, IRF6, F5, TGFB3, ANKS1B, CFAP263, FAM177A1, TM9SF4, ANGPTL2, ANKRD12, NAP1L1, ATP11B, PARP8, ABCB11, TRPV2, MECR, GNL2, UBE2M, GRB2, JAK2, TBC1D12, IQCK, LAMB4, CENPU, AZIN1, C11orf52, SLC22A16, DIAPH3, ST8SIA6, CHD3, CASC3, PHF8, DMXL2, RCCD1, UCK2, CACNA1S, TMEM53, KLHL23, CEP135, THAP9, PLEKHH3, RFESD, PIKFYVE, ARAP2, TRAPPC8, TRMT2A, MYBPC2, EML5, SYNE2, SNX12, UBE2D2, UBE2D3, FARP2, PFKFB2, KDR, WWC2, USP13, BOC, TBC1D16, DNAJC17, SNRNP35, PDIA6, OGFOD2, IDE, EDNRB, DLGAP3, HIPK3, PDIA3, SMNDC1, SUSD2, SCN9A, CAMSAP2, BIRC2, PTPN9, CFB, SKIC3, CCAR2, CRKL, CTU2, CBFA2T2, UBR4, PTPRZ1, JMJD1C, TANGO2, DLX3, KIF21B, RAD52, AGO4, GGCX, TBC1D14, EMSY, BRPF1, CLN5, ACACB, DNAH10, SGIP1, SGK1, PRDX4, BCR, VDAC1, SLC43A3, CD27, GSTO1, TMED2, HSPA1L, SULT1C4, NYNRIN

Column: 41598_2017_5960_MOESM3_ESM.xlsx-Supplementary_Table_3-Unnamed_23
Caption: kinase substrates from PhosphoSitePlus6, we generated high, medium and low stringency consensus motifs for **3**  Supplementary Table 3
Genes (658): HECW1, ANKRD12, KIR2DL5A, MRPS17, JADE3, NRG3, ARMC3, ACTRT1, TULP3, SRRM1, RLIM, JCAD, HIPK1, TSLIG2, NR3C1, SAMD11, SRGAP2B, NHSL3, SETX, SOX4, USP48, ZBTB22, SACK1D, OSBPL9, CFAP97, UBTF, HEG1, MAGEB6, XPC, SETD1B, LRP6, MSH5, BSN, RARB, CHMP4C, PPIF, PTPRN2, FOXF2, MGAM, GLIS3, TRPC1, MINDY4, RTN3, MAP3K13, GATA6, STXBP5, YLPM1, ARID1B, HRNR, TTC14, PDZD7, MTCL3, RBM15B, OR8G1, EPHB6, NPAS1, PPP2R2D, KIF26B, RNPS1, ZNF638, XRCC1, SCEL, BNIP3L, MAST4, ROBO1, VIM, PCNX1, NAMPT, APAF1, C1R, MBTPS2, TMEM94, TCP11X1, LAMA5, WDR53, DIP2B, JADE1, UBE2E1, PHLPP2, PLEC, ABI2, ACD, SH3PXD2A, ANKRD17, BTN2A2, ITGB1BP1, AUTS2, TSC2, GJA4, AFF3, KLF4, TMEM108, PPIG, FOS, PRDM2, CXXC4, PACS1, CEP78, TNRC18, CRYBG3, MICU2, ING3, C2CD4B, ADCY9, ULK1, NEUROG2, ARL6IP4, DHRS4L2, PPP2R2C, NFIL3, CCDC61, GAREM2, KRTAP10-10, CX3CL1, RAI1, ARNT, ZBTB4, ZC3H13, ZNF551, NAF1, ELK1, DENND1B, WDR88, SALL1, STPG1, IL9R, ANKHD1-EIF4EBP3, HDGFL2, PLCE1, ZNF592, SMAD3, PHF3, PLCH2, SETD1A, ACIN1, WWP1, MSH4, STON2, CLASRP, RPAP2, SYNRG, UNKL, MEX3B, SHPRH, GAS2L1, SMC5, FYCO1, DACH1, SEMA3E, WBP11, CYREN, C2CD4A, HECTD4, ATRIP, PCDH18, ZNF536, CDK5R1, USP31, FAM227B, AGAP1, SCAF8, TNS3, LMTK3, FCGBP, SPRED3, TMEM40, SPATA1, ANKFN1, RTF1, MBD5, LUZP1, MEIOSIN, LURAP1L, ADAMTS1, MICAL2, SLIT3, ANK2, PITX2, TMEM132D, CADM3, EAF2, SIMC1, XYLB, OLIG1, BRD2, HIRIP3, RITA1, DNER, MAGEB4, PIAS2, MUSK, E2F4, INSM2, EML3, TBC1D16, ZNRF1, PKD2, RUBCNL, PCDH20, PCDH11Y, KRTAP10-7, MICALL1, KCNC4, KRT1, FCHO2, CRTC2, TATDN2, SKI, BCL6B, ERF, SGSM2, KRTAP10-6, TCF20, TTLL4, KDM6B, KRTAP10-3, PHLPP1, OBSCN, ZNRF3, B4GALT2, KIF26A, FAM193B, IRS2, KIR2DL5B, NLRP12, LMF2, RHOBTB2, CCNT2, KRT74, HOXD13, SHE, RANBP2, SPATA7, RNF111, ANKHD1, ZMYM1, KIF18A, NKX6-1, CHD8, EFNA2, MTUS1, ANKS3, KLHL1, SYTL2, USP42, KDM4C, GAPVD1, TBC1D4, TANC2, MYCBP2, NHSL1, PER1, SLC4A3, TCOF1, HADH, PLEKHN1, CCSER1, CCDC177, TSC22D2, NCKAP5, KLF12, ELP3, DUSP7, LLGL2, NFE2L1, RXRG, MAGEC1, MAPK8IP1, BCLAF1, PTPRN, SPHKAP, TC2N, OR2T4, XRN1, KCNH8, AHI1, PRICKLE3, CD101, MYT1L, SERTAD4, PLXND1, CD93, SPRY4, CWC22, RNF126, DGKG, KRTAP10-8, RBMS2, DLG5, SATB2, CCDC166, KAT6A, ZNF865, ATP7A, SH3TC1, RRN3, STXBP5L, NUFIP2, MARK1, ANKRD11, IRF9, CSNK1D, CCL25, KBTBD7, KMT2A, UNC80, EDC4, JMJD6, PRELP, MLLT1, PCDH11X, RBSN, CA7, KRTAP10-1, PHTF2, FAT1, SLC39A4, KCNC3, USP54, INTU, GPATCH2L, KRTAP10-2, CEP350, MYT1, KRTAP10-5, RGPD5, TCFL5, KIF23, SRRM2, MAPKBP1, WDR26, ATG2B, CATSPER2, PPRC1, LRRC4, PPP2R2B, SPATS2, RUNX1T1, SH2B1, EBF1, MTMR14, SYBU, GLCCI1, FGD5, RFX4, ALPK2, VXN, MTSS2, CLASP1, LRP1B, DCAF5, PRG4, SPATA31G1, SUDS3, ARID4B, CILP2, ZC3H18, KRTAP10-11, C4orf46, BRPF1, RHBDF2, MEX3A, CAMTA2, KRTAP10-9, TAS2R4, BHLHE22, NRG2, INTS6L, ZNF703, RUNDC3A, CASR, USP24, EFCAB3, TEX2, MAGEA10, ZNF687, YTHDF3, REPS1, CELF1, MITF, SPAG16, SMAD2, WRN, KRT76, SP8, TSHZ3, ATAD5, BAHCC1, ADAD1, VPS35L, AFF1, USP20, ARFGEF3, KRT14, SMAD9, NCKAP5L, OTOG, APC2, ZFC3H1, PHIP, CELSR2, GATAD2B, SYTL1, KCNMA1, CCR7, TBC1D5, FXR2, SLC17A2, KIAA0232, SYN2, PAX6, TNFRSF1B, SOCS1, ZCCHC10, GALR1, OVCH1, STRN, SNCAIP, SEC14L5, RGPD8, SRGAP2C, GREB1L, ROBO4, NUP153, RAD18, DOCK6, SRRM5, SPEN, FOXN3, KRTAP10-4, MAP3K7, MUC16, THY1, AJAP1, SMG8, ZNF580, ZNF827, SMG1, SLC44A4, SLC40A1, EPS15L1, IRS1, TMIGD1, NEK10, SP4, DLC1, BLTP1, DHRS4, PPDPF, ADRM1, SBF1, ATN1, CD38, PIRT, KNL1, MUC6, KRT77, FAM133A, ZNF385C, RNASE1, MEGF10, HDAC7, MYO18A, OR51A4, TBX20, HTT, KCNS1, FNIP2, PARP8, SRGAP2, MLLT6, SRGAP3, POU6F2, AMMECR1, ARMC9, CLIP2, CHIC1, SCN5A, LMO7, RP9, SMAD1, HTR2C, KRT16, ADCY3, RSRP1, TCP11X2, BAIAP2L2, WDR62, CBX2, NANOS1, MAGEB6B, SCAF1, ANKRD13B, BARHL2, HRH4, TUBGCP6, PDS5A, PALLD, WASHC1, ANKS6, GK3, LRP5, ITGAD, URGCP, BICRA, PURG, SPACA3, CIRSR, KBTBD6, ZAN, CDKN2AIP, CLYBL, CGNL1, HDAC9, PCIF1, HCK, BRD1, ZBTB44, GLI1, HELZ, REXO1, IGSF22, GK, LZTS2, MTUS2, RFX7, MED15, NAP1L3, DOCK8, RADIL, RPTOR, RGPD4, SRSF8, KAT6B, POU4F2, LGR4, KRT71, C11orf16, CCDC27, ZMAT3, FAM76B, THRAP3, RGPD3, OR51A2, SWT1, OR52K1, CCDC116, RGL1, CSRNP1, ATXN2, SAT1, BEND2, TOX, NR1D1, MYRF, POM121, MLLT3, PRKD2, NBEA, GPS1, PPDPFL, C7, CUX1, NOLC1, FAM133B, FBXO40, FRMPD2, KIF19, HOXD4, NFATC3, NR4A3, SIPA1L1, TSHZ2, NCOR2, SREBF2, ATXN7L1, CHRM3, OFD1, CUL4B, TAOK3, ZC3H3, SKIDA1, CARMIL1, ATP10D, SSBP3, MED1, MCRIP1, PNN, MAST2, UBAP2L, TMEM25, PCLO, ATXN7, RSRC1, CHD9, VCF1, SPATS1, HDAC1, CSRNP3, TENT4A, NAV2, SGCZ, KALRN, PRICKLE1, PHC3, BRDT, GTF2IRD1, SNAPC4, MIDN, PITX1, NKTR, DYNC1LI1, CCR8, PDE12, ZSWIM8, PDZD2, NPR2, FHOD3, CERT1, GPR50, RANBP10, MAPK8, MACO1, ZDHHC7, MPRIP, KANSL1L, IGFL2, MED13L, OSBPL10, CLMN, ANLN, ZRANB2, TTK, KRTAP10-12, CDSN, AKAP6, PPP4R2, POM121C, ROBO2, ATF6B, PROSER3, PHF1, SEC16A, TSC22D1, ZNF677, DOCK7, LNPEP, HSPB7, EMD, SALL2, GDF6, WNK3, EGR1, RBM26, ANK3, CLIP4, PRR13, RFX6

Column: 41598_2017_5960_MOESM3_ESM.xlsx-Supplementary_Table_3-Unnamed_24
Caption: kinase substrates from PhosphoSitePlus6, we generated high, medium and low stringency consensus motifs for **3**  Supplementary Table 3
Genes (20): SIDT2, HTRA3, SIX4, CCDC88C, NEO1, EEF1A2, EFL1, POLR2A, BAG4, NUP153, EEF1A1, MAP2K2, MAP1A, HIVEP2, ZNF687, EGR1, MAP2K1, CFAP46, SRRM4, SEMA4B

Column: 41598_2017_5960_MOESM3_ESM.xlsx-Supplementary_Table_3-Unnamed_25
Caption: kinase substrates from PhosphoSitePlus6, we generated high, medium and low stringency consensus motifs for **3**  Supplementary Table 3
Genes (8): BCAR1, CTNNB1, PTRH1, CASS4, NEB, PXN, GNPAT, DNAH11

Column: 41598_2017_5960_MOESM3_ESM.xlsx-Supplementary_Table_3-Unnamed_27
Caption: kinase substrates from PhosphoSitePlus6, we generated high, medium and low stringency consensus motifs for **3**  Supplementary Table 3
Genes (59): PRKAA1, ENTHD1, MAST1, CDCA4, SPATA31H1, DMP1, ARHGAP32, MATCAP2, TUBG2, BRSK2, ARSI, ABLIM2, TINF2, CMYA5, PRKD2, SIGLEC15, MBLAC2, TRAK2, CDC25C, WDR91, C21orf140, NACC1, ATP10A, FAM186A, ZSCAN10, INO80D, CARMIL3, LCOR, TRMT112, USP9X, FSTL5, LIMD1, WIPI1, ATP10B, NOTCH1, DCST1, CDC25B, MRTFA, ERC1, BOD1L1, TUBG1, ANKRD31, LIMA1, KDM2B, OR4C6, AHI1, NDUFA13, LUZP1, MAST3, VPS13A, FHDC1, CMTM8, PHF21B, GOLPH3L, PRKAA2, NLRP4, TBC1D2B, BRSK1, HERC1

Column: 41598_2017_5960_MOESM3_ESM.xlsx-Supplementary_Table_3-Unnamed_29
Caption: kinase substrates from PhosphoSitePlus6, we generated high, medium and low stringency consensus motifs for **3**  Supplementary Table 3
Genes (1143): TTLL7, HMBOX1, ANKS6, LARP7, NEK8, HIPK1, LVRN, PHIP, DSEL, MED19, CENPN, SOCS2, SRRM5, ABCC3, PHRF1, TBC1D9, ZNF677, MAP1A, KCNC1, SART1, AHNAK, TOP3B, CRISPLD1, NFE2L1, UBXN7, SUN3, DENND2A, SOX5, TOX2, TACC2, CCDC171, ZNF121, SNAPC4, PDZD2, PEG3, FHOD3, ZFP36L2, TOM1L1, RAPH1, RLIM, SLC17A7, UTP14A, CACNA1I, ESCO1, PHF19, SLF2, SWT1, KIF21B, SETD1A, PTGR3, YLPM1, AGR3, STAT4, UNC79, CDH9, LUC7L2, SPATA13, LRRC7, TARBP1, WNK2, DIS3, MRPL11, SEC16A, DDN, RPTOR, ATXN1, ST6GAL1, ATP2B3, EIF4G1, SIPA1L2, TRA2B, RTN4, SLC25A44, IL16, GAB3, UNC93A, PLEKHS1, TRPM1, TRIOBP, APH1A, SRSF5, STK36, GTF2IRD1, LRRN4, ZC3H18, DLC1, KMT2C, RBM19, EMSY, NR1D2, APBB1, BOD1L1, FAM90A14, FAM90A22, GPRIN1, PKP4, ATE1, PRDM2, CDC42EP4, KTN1, MAP3K7, MEI1, PNN, MED12L, MEX3B, RAB11FIP5, PTPN13, GTF2F1, ICE1, CFAP263, CLASP1, CWC25, PRRC2C, ZNF462, DCP1B, UBE3C, SECISBP2, ZIC4, PITPNM1, RBP3, RAD51AP1, GABRR1, FEZ2, TET2, MICAL1, GARRE1, NUP133, HMCN2, TRA2A, ELF1, SRRM3, PDK2, CYB561D1, EGR1, GREB1, NKX6-1, DCTN1, ZNF83, HROB, INPP5D, PLCE1, SH3TC2, CDH10, GREB1L, HSPB7, RNPEPL1, PIK3C2B, SLC38A10, ZBTB18, CATSPERE, TSSC4, EFCAB14, MLLT3, JHY, CACNA2D1, KNL1, ZKSCAN2, NRG2, RTF1, CEP72, GPR158, ARL6IP4, ZNF233, PRICKLE1, ACACA, KDM1A, MRPL50, POLK, PLCG2, RBL2, AHI1, POF1B, NFIA, FBXO41, NLRP7, SPATA2, GRM1, USP43, CAPN15, GPRIN2, MYH15, TRIP11, ATP11A, UNC13C, PROM2, AKAP8L, SHB, JMJD6, TEX9, FN1, ZMYND10, CKAP2L, KRT74, DSP, SLC37A4, FOS, MUS81, CHD1, B4GALT5, RIMS1, ASB3, PPIG, ARB2A, PARD3B, EFCAB9, BRDT, DMAP1, C4orf33, NAV2, NOD1, CLEC5A, NIPBL, PKP3, ZFYVE28, FAT3, AGBL1, TTC1, SLC4A2, C2CD2, GRXCR2, PLEKHH2, CIT, PYGM, CCDC85A, SRPK1, SRSF4, ATXN7, CORO7, EIF2AK3, CHD6, CPNE9, AJAP1, NFE2, ABCC6, OR51E1, SH3BP5, STAT5B, PDE4A, CHAT, PRC1, PPA2, VPS35, SMC1B, USP35, ATP10D, FGD6, NKAPL, LAMA2, BZW2, ADGRV1, N4BP2, IKZF3, RELB, PAK4, VPS13D, EID3, AVPR1B, ANKRD27, PKD1, GOLGA6A, PPP1R12B, SF3B3, RBM44, HEPH, PCK1, KCNJ16, PTPRC, NCKAP5, RNPS1, PRKDC, FBXO9, PRAME, CCDC83, HERC1, RPN1, CCDC88A, EBF2, TNRC18, NAP1L3, DOC2A, FUS, ABHD6, IKZF1, PCNX2, DIP2A, REV3L, MRAP, PPIL4, RCOR2, SLU7, TMCC1, MLLT10, UBA1, GOLGA7B, KCNMA1, CDK13, RNF126, ZFAND4, ACAP2, ODF4, CEP295, CHRNA9, SKA3, MAK, EP400, C19orf44, SCARA3, SHANK3, MTCL3, TRPM6, DOK7, TMEM245, JADE3, PEX11G, NAPRT, SPRED3, UBN1, CSPP1, GRIP1, ARHGEF19, LEO1, TDRD15, DNAH1, PABIR2, CNTROB, ACYP2, NUCB1, NOLC1, CIITA, TASOR2, RAPGEF2, NSMCE4A, HUWE1, ERBB4, ASB15, AFF1, PSMD12, ATXN7L1, SLC39A6, ANKS3, BRD3, FAM227A, CSTF1, REPS1, MTOR, AKAP6, PRAG1, OGG1, KCMF1, TSPOAP1, PKN3, AMPD2, KIF7, CHST12, PRUNE2, KDM3B, NGRN, MYO7B, ENPP4, TBCC, MCTP1, FAM220A, NDC1, NRK, GRHL3, PCARE, FADD, ARHGEF16, AP3B2, VPS52, LMO7, IKZF2, BFSP1, FAM161A, FRYL, ZCCHC10, SMYD4, CTSA, EPB41L2, KIF26B, MSH4, GPR176, PNMA2, NOL4L, RIGI, SEMG1, SPSB4, TJAP1, KDM5B, RBSN, GPR101, DUSP29, CYP11B2, CACNA1G, KAT6A, NOXA1, LRRC71, SLC4A3, ATXN2L, ASTL, NUP210L, ASXL3, PHF3, PPRC1, PLCH2, NIPAL3, SPAG5, ANKRD20A1, SPTBN5, SYCP2L, ZBTB44, C11orf87, PARP9, PLEKHG5, UBA7, CCDC146, DDX41, KIAA0408, CACNG8, NCOR1, ZFAND2B, EPPK1, PGF, RP9, GCC1, C12orf56, PJA2, DRC10, HGS, SAMD7, SNRPA, TMEM40, PGAP4, OBSCN, WWTR1, CENPF, SRRM1, HSD17B14, ATP8A1, ERICH6B, FREM2, IRAK1, SLC5A10, SMARCA2, RSPH10B, PRR14L, RANBP9, CLASP2, SLC27A4, RABGAP1L, CCDC57, ATP9A, IFT38, TXNRD2, IFT140, ANKRD12, SCAF8, ZNF821, BRPF1, ATRIP, KIAA1614, RAD1, NEFL, SETX, ZSCAN10, FAM90A7, MLLT6, CRYBG3, AGBL5, PPHLN1, ATG9A, SERTAD4, GLI1, CDK12, NFX1, ZSCAN4, MYPOP, SYN2, KIF21A, SYNE1, USH1G, COL18A1, ORC1, TMEM14C, ARAP1, VAPB, WWC2, BRWD3, HYDIN, MYOM3, ITIH2, SPEN, BICRA, CLSTN2, MIA3, URGCP, SLC34A3, PCDHGB5, ZNF257, WAC, PDE4B, AFF3, ILDR1, SH2B1, LPIN1, ZFYVE21, REXO1, GPALPP1, RBBP7, ARPP21, CASS4, BMS1, MAST4, LZTS2, TERF2IP, COL17A1, CDKL2, RP1L1, RANBP10, ULK1, FNIP2, COL12A1, CTDP1, CLIP1, STAT5A, CROCC, SRRM2, LZTR1, TAGLN3, ARHGAP6, SMAD5, FLNC, PLEKHH1, CC2D1A, PHLDB2, RBMXL1, ADORA2B, SPATC1L, KDM5A, SAMD9, KMT2D, SALL2, PHYHD1, ARID2, ADGRG4, PPARGC1B, OAS2, IPPK, ANKRD52, SIPA1L1, SLC9B1, RECK, TLE3, DLG5, BTBD1, MRPL22, SPDYE4, CD109, DOP1A, TAGLN2, THRA, PROB1, CELSR3, GOLGA8J, NKTR, TNIK, CARMIL2, SHROOM3, DPH2, NOX5, ASH1L, FOXP2, AFDN, RB1CC1, SMG8, HMX2, ZNF865, DACH2, SNX13, ARAP2, RAD17, SORBS2, FRY, EPHB6, SOWAHA, NEDD4, ZC3H6, BTN2A2, DNTT, GON4L, POLA1, DOCK4, RALGAPB, TNKS, MAGEB17, SRGAP2, SLC36A3, ARHGEF17, PSIP1, DDB1, JARID2, MAGEC1, PSMB2, PLEKHA7, KMT2A, HAPSTR1, TSC2, MANSC1, CHD1L, RBM15B, SYCP2, MICAL3, PAMR1, DIP2B, TLK1, ATRX, FAM217B, SUSD3, BRWD1, ZFHX4, STAC2, ZIC3, VWDE, PPP2R5D, USP47, ZNF236, EXPH5, ZNF385B, CDC25B, ZCCHC7, GOLGA3, BNC1, CCNB3, SACK1D, EWSR1, GLCCI1, PPP1R12C, MAX, BLTP1, APC, SMOC2, LANCL2, CNTN6, MNX1, CLTCL1, SHQ1, PIGR, KAT6B, HIVEP3, DDX60L, TNFRSF1B, HR, TENT4A, ZNF280B, MICAL2, MRNIP, SKIC3, ATP11C, HEG1, JMJD4, PLEKHG3, CAMTA2, EVI5L, LMX1A, BAZ1B, PLXNB1, SRGAP3, IGF1R, ADAMTS9, NDUFS8, FAM90A1, AXIN1, ARHGAP20, LRRFIP2, NECTIN3, ERN1, STARD9, BCL6B, IRF9, SYNE2, SON, NBEAL2, TNS4, NCAPD2, CLSTN1, ROCK2, USP8, HECTD4, CHD8, INTS7, NAIP, RBM15, CDC42EP2, GASK1A, MOSPD2, RSRC1, EYA2, CHD9, GCFC2, LRTM3, CDKN2AIP, ARHGAP28, IYD, FNDC1, TENM4, SOX30, MAP4K2, PCDH19, PLEKHA4, EML3, SNX33, PLIN4, FZR1, SMC6, TBC1D9B, ZNF263, ZSCAN29, RSPH10B2, C1orf74, IL7R, SPDL1, EIF4ENIF1, PACRGL, PSAP, CX3CR1, ZNF79, XPOT, MAST3, DMP1, IGF2BP2, SPHKAP, ANKRD26, CPVL, KAT7, PNISR, HIVEP2, RIF1, APC2, CERS5, ADCY10, ANK2, GSC, AXIN2, EN2, BTBD2, SPECC1L, SSRP1, ZNF620, LCT, PILRA, HOXD8, C1orf216, EXOC3, NEXMIF, ETV3, BTK, MADD, NRXN1, PKHD1, SLC28A3, TIMM21, HDGFL2, FRAS1, AKAP9, REL, CEP135, CCDC88B, TTBK1, ATXN2, EBF3, TRAP1, BTG4, MXI1, FAM90A23, FBXO40, GIGYF1, CCDC102B, SEMA4B, SLC5A2, TCOF1, NUP205, CNOT12, MCF2L, SERPINE1, UTP25, PPP1R14C, KCNH7, C1orf105, PARD3, NAV3, DNAH5, CCDC120, SCAP, ECPAS, HIRIP3, GOLGA6D, ZSWIM8, HNRNPU, NUP188, ZNF428, EZHIP, RUNDC1, TLE4, ATP8B3, ZSCAN23, TRIP12, DMRTA1, GIGYF2, SUPT5H, DMD, POLDIP3, VPS13B, FANCA, CXCL16, EIF4G3, LARP6, FEM1A, PATE1, FANCM, FSIP2, EFS, KDM4A, CCNL2, TANC2, MYO9A, MTCL2, VPS26A, GRIP2, WWC3, PTPN4, CCDC14, DRC11L, TNNC2, ISG15, HSP90AA1, ARAP3, BEND4, SYTL1, OTUD5, MDN1, CASP8, ARHGAP39, TH, ATF6B, PPP6R3, AFTPH, FAM193B, PLCB3, RALGPS1, SRSF3, PPFIA1, MUC16, ZNF638, MCM4, SRSF11, DOCK6, GNPNAT1, CFAP46, AP3B1, FRMD4A, THRAP3, ROBO4, IARS1, MAP3K21, ISYNA1, ZBTB4, TNFRSF10D, ZC3H3, RMDN1, HS1BP3, DSPP, RSF1, MED12, HNRNPA1L2, SLC36A1, KIAA0586, FSHB, C11orf16, SYMPK, FAM90A9, KIDINS220, CDCA3, SLF1, MPLKIP, THSD1, SETBP1, POC5, FREM3, PATE4, RTL9, ADD3, ARID5B, PRCC, METTL4, MEIOSIN, PRELID3B, SNTB2, CIROZ, TMEM270, DENND4A, ZBBX, ACIN1, CDSN, PPP2R5C, GOLGA8T, SHANK1, MPHOSPH9, IRS2, CCDC91, APOO, TRIM24, PPP3R2, NXNL1, MAP3K11, FAM20C, TOP2A, CFL2, UTP14C, ANK3, ZNF318, CFAP97, SLBP, WDR70, SENP7, BUD13, UBE4B, FAM219B, CPNE7, WDPCP, RTKN, MXD3, PAX9, THADA, KIF3C, CUL4B, GPR12, CCDC187, RBM25, LSM3, LINGO4, PARP6, TTC39B, PKHD1L1, RNF121, MDGA2, SPG11, TMC2, RAI1, HRNR, CLASRP, CSRNP1, RALGPS2, ETFA, MESD, PPP1R15A, PPP3R1, CMTM8, LRBA, KLHL34, LRPPRC, CDH3, BAZ2B, CXorf66, ATN1, KATNIP, IRS1, LRRC49, AVPR2, PIK3CA, MBTPS2, EBF1, TM7SF3, NPAS1, DNAAF9, HDAC9, NGB, WIPF1, CEP350, RNF10, BRPF3, CHPT1, INTS4, PPARGC1A, INAVA, SELENOK, TSNAX, SUCO, IL12B, EHMT1, TSPYL2, KIF27, JPH2, PAGE3, HSFY1, KCNK7, SHE, SH2D4A, SH3PXD2B, F5, HOXA1, GPSM1, KCNU1, ZRANB2, LRP1B, MPRIP, POU6F2, CEP57L1, CRYZ, CDC42BPG, PCLO, EIF2AK1, NXN, KLF6, KCNK5, RRP12, CACNG2, TBX20, MAST1, PTPN22, EPHA6, SEMG2, FCHO1, MARK1, PPFIA2, PREP, GPR39, FAM90A10, ASAP3, RETREG2, JCAD, E2F4, NFAT5, SLC16A13, BHLHE41, RIMS2, G2E3, TENT5B, DYNLT2B, OSBPL9, PDS5B, ZFR, TMCO4, CAMTA1, SHROOM4, NEUROD2, ANKRD11, PRR22, PTPN23, MYO1B, ANO8, POU3F2, GTF2I, AKNAD1, ZMYM1, RICTOR, FAM13B, GOLGA8K, TAGLN, DOCK1, FGD3, ZFP36L1, CHERP, FASTKD1, UFL1, WDR87, TSC1, MAMSTR, ITGA3, NCAPD3, PCTP, KIF13A, OR4K15, SCG5, FAM90A8, GOLGA6C, TMPO, RGS12, TBATA, OR10AC1, TCN1, GOLGA8M, RIOX1, LRP1, COL28A1, IGSF9B, GOLGA6B, DDB2, FAM90A26, SYNRG, MAP3K14, MORC4, PAK5, EPS15, FANCI, WWC1, FGD1, COL20A1, NHSL3, GPRIN3, BDP1, RWDD3, TTC14, BLK, SRRT, MROH5, ZC3H13, PATL1, SDAD1, WDFY3, CXCL13, SLC30A5, CENATAC, FLG, SZT2, XK, USF3, EAF2, CRYL1, ALKBH1, MED22, SALL1, SOX9, ERMP1, LRFN2, TTN, CHD7, GCN1, C2CD3, PDE4D, BSDC1, UBAP2, DNTTIP2, ARHGEF18, MEI4, DCAF5, TAP1, ATP13A1, MYO18B, SRCAP, RNF111, RGL3, ANLN, LIMCH1
